Paper: PMC11965417
Gene lists read by software from the paper's tables and supplementary files (Rummagene). Names were converted to human gene symbols, whatever the organism studied; row order is not kept.

Column: 41598_2025_Article_90076.nxml-Table_1-Experiment_number_1; 41598_2025_Article_90076.nxml-Table_2-Experiment_number_1
Genes (5): C2 C3 C4A C5 C6
